Paper: PMC12346032
Source: Rummagene, which extracts columns of genes from supplementary tables. Genes are given as human symbols even where the study used another organism, and not in the table's order.

Column: cancers-17-02435.nxml-Table_2-Altered_Gene
Genes (14): BRIP1 CCND1 ERBB2 FGF19 FGF3 FGF4 FGFR1 FGFR2 FGFR3 MAPK1 PIK3CA PIK3R1 PTCH1 PTEN
